Source: Rummagene, which extracts columns of genes from supplementary tables. Genes are given as human symbols even where the study used another organism, and not in the table's order.

Genes (10): ZC3H11A FAM227B RYR3 RNF213 CAMKMT ERC2 RGL1 GABBR2 EXD3 MYO7B
Column: ard-2022-222796.nxml--Gene
Caption: (β=−0.149, p=1.00×10−5). The top 10 SNPs associated with severe radiographic damage are available in **table 2**  The top 10 SNPs associated with higher final mSASSS score (n=442*†)RYR3ZC3H11AERC2CAMKMTFAM227BRNF213EXD3GABBR2MYO7BRGL1

Paper: PMC10086301
